Source: Rummagene, which extracts columns of genes from supplementary tables. Genes are given as human symbols even where the study used another organism, and not in the table's order.

Genes (7): SREBF1 MLXIPL MLXIP VDR MLX ADIPOR1 NR1H3
Column: pone.0066976.pdf-0-Unnamed_3

Paper: PMC3694109
